Paper: PMC4897752
Gene lists read by software from the paper's tables and supplementary files (Rummagene). Names were converted to human gene symbols, whatever the organism studied; row order is not kept.

Column: v1.xml-Table_2-Category
Genes (16): ATP7B, GLRX2, GSTA4, GSTP1, MT1B, MT1M, MT4, MTHFR, SELENON, SELENOP, SEPHS2, SLC22A6, SLC22A8, SLC43A2, SLC7A7, TXNRD3

Column: v1.xml-Table_3-Category
Genes (14): ATP7B, CPOX, GLRX2, GSTA4, GSTM1, GSTM3, GSTO1, MT2A, MT4, MTRR, SELENOP, SELENOS, SLC3A2, SLC7A7

Column: v1.xml-Table_4-Category
Genes (14): ABCC1, ATP7B, CPOX, DNMT1, GCLC, GSTM1, GSTM3, GSTP1, MTRR, NOS1, SELENOP, SLC22A8, SLC43A2, TXNRD2
